Paper: PMC12905466
Gene lists read by software from the paper's tables and supplementary files (Rummagene). Names were converted to human gene symbols, whatever the organism studied; row order is not kept.

Column: CRIG-2026-9927839.nxml-TABLE_2-Chr
Genes (15): ADGRG4, CRYBA4, FCHSD1, GPI, IGSF1, KREMEN2, LRRK2, MAGEC3, MCTS1, MYH13, NOX1, P2RY4, PGPEP1L, SFMBT2, ZNF185

Column: CRIG-2026-9927839.nxml-TABLE_3-Patient
Genes (18): ADAMTS10, ADGRG4, CRYBA4, FCHSD1, GPI, IGSF1, KATNIP, KREMEN2, LRRK2, MAGEC3, MCTS1, MYH13, NOX1, P2RY4, PGPEP1L, SFMBT2, SMS, ZNF185

Column: CRIG-2026-9927839-s001.xlsx-Sheet1-Gene_Name
Genes (2118): AAAS, AAK1, AARS1, ABAT, ABCA2, ABCC9, ABCD1, ABCD4, ABHD16A, ABHD5, ACAD9, ACADM, ACADS, ACHE, ACO2, ACOX1, ACSL4, ACTB, ACTG1, ACTL6A, ACTL6B, ACTR3B, ACY1, ADA, ADAMTS10, ADAMTS18, ADAR, ADARB1, ADARB2, ADAT3, ADCY3, ADCY8, ADCYAP1, ADD3, ADGRB3, ADGRG1, ADGRL3, ADK, ADNP, ADPRS, ADSL, AFF2, AFF3, AFF4, AFG2A, AGA, AGAP1, AGAP2, AGBL4, AGMO, AGO1, AGO2, AGO4, AGTPBP1, AHCY, AHDC1, AHI1, AHNAK, AIFM1, AIMP1, AKAP6, AKAP9, AKT1, AKT3, ALDH18A1, ALDH3A2, ALDH4A1, ALDH5A1, ALDH7A1, ALG1, ALG11, ALG12, ALG13, ALG14, ALG3, ALG6, ALG8, ALG9, ALK, ALKBH8, ALMS1, ALPL, ALS2, ALX1, AMER1, AMPD1, AMPD2, AMT, AMZ2, ANK2, ANK3, ANKRD11, ANKRD17, ANKS1B, ANXA1, AP1B1, AP1G1, AP1S1, AP1S2, AP2B1, AP2M1, AP2S1, AP3B1, AP3B2, AP4B1, AP4E1, AP4M1, AP4S1, APBB1, APC2, APH1A, APP, ARAP2, ARCN1, ARF1, ARFGEF1, ARFGEF2, ARG1, ARHGAP21, ARHGAP29, ARHGAP31, ARHGEF39, ARHGEF9, ARID1A, ARID1B, ARID2, ARL13B, ARL6, ARMC9, ARPP21, ARSA, ARSB, ARSL, ARV1, ARX, ASAH1, ASAP2, ASCL1, ASH1L, ASIC2, ASIC4, ASL, ASNS, ASPA, ASPM, ASS1, ASTN1, ASTN2, ASXL1, ASXL2, ASXL3, ATAD1, ATAD3A, ATG4C, ATG7, ATIC, ATL1, ATM, ATN1, ATOH7, ATP10A, ATP13A2, ATP13A4, ATP1A1, ATP1A2, ATP1A3, ATP2B2, ATP2C2, ATP6AP1, ATP6AP2, ATP6V0A1, ATP6V0A2, ATP6V1A, ATP6V1B2, ATP6V1C1, ATP7A, ATP7B, ATP8A2, ATP9A, ATR, ATRNL1, ATRX, AUH, AUTS2, AVPR1A, B3GALNT2, B3GAT2, B3GLCT, B4GALNT1, B4GALT1, B4GALT7, B9D2, BARHL2, BAZ2B, BBS1, BBS10, BBS12, BBS2, BBS4, BBS5, BBS7, BBS9, BBX, BCAP31, BCAS3, BCKDHA, BCKDHB, BCKDK, BCL11A, BCL11B, BCOR, BCORL1, BCS1L, BICRA, BLM, BLTP1, BMP2, BMP4, BOLA3, BPNT2, BPTF, BRAF, BRAT1, BRD4, BRF1, BRINP1, BRINP2, BRINP3, BRIP1, BRPF1, BRSK2, BRWD3, BSCL2, BSND, BTAF1, BTBD3, BTBD9, BTD, BUB1B, C11orf87, C12orf57, C12orf76, C2CD3, C2orf69, C4orf33, CA10, CA2, CA8, CACNA1A, CACNA1B, CACNA1C, CACNA1D, CACNA1E, CACNA1G, CACNA1H, CACNA1I, CACNA2D2, CACNA2D3, CACNB2, CACNG2, CACNG3, CAD, CADM1, CADM2, CAMK1G, CAMK2A, CAMK2B, CAMK4, CAMKMT, CAMTA1, CAPN15, CAPRIN1, CARS1, CARS2, CASK, CASZ1, CBL, CBLN1, CBLN2, CBLN4, CBS, CBY1, CC2D1A, CC2D2A, CCBE1, CCDC22, CCDC47, CCDC85A, CCDC88A, CCDC88C, CCND2, CCNG1, CCT4, CD47, CDC42, CDC42BPB, CDH1, CDH10, CDH11, CDH12, CDH13, CDH18, CDH2, CDH20, CDH22, CDH4, CDH7, CDH8, CDH9, CDK10, CDK13, CDK14, CDK19, CDK5RAP2, CDK8, CDKL5, CDKN1C, CDON, CDS2, CELF2, CELF4, CENPF, CEP104, CEP120, CEP135, CEP152, CEP164, CEP170, CEP290, CEP41, CEP55, CEP57, CEP83, CEP85L, CERS1, CERT1, CGNL1, CHAMP1, CHD1, CHD2, CHD3, CHD4, CHD5, CHD7, CHD8, CHKB, CHL1, CHMP1A, CHRNA2, CHRNA4, CHRNA7, CHRNB2, CHRNG, CHST14, CIB2, CIC, CILK1, CIT, CKAP2L, CLASP1, CLCN3, CLCN4, CLCN6, CLCNKB, CLN3, CLN5, CLN6, CLN8, CLP1, CLPB, CLTC, CMIP, CNIH3, CNKSR2, CNNM2, CNOT1, CNOT2, CNOT3, CNPY3, CNR1, CNTN4, CNTN5, CNTN6, CNTNAP1, CNTNAP2, CNTNAP3, CNTNAP4, CNTNAP5, COA8, COASY, COBL, COG1, COG4, COG5, COG6, COG7, COG8, COL11A1, COL11A2, COL18A1, COL2A1, COL4A1, COL4A2, COL9A1, COLEC10, COLEC11, COLQ, COPB2, COQ2, COQ4, COQ8A, COQ9, CORO1A, COX10, COX15, COX6A1, COX6C, COXFA4, CPAP, CPE, CPEB4, CPLANE1, CPLX1, CPLX2, CPNE7, CPS1, CRADD, CRB2, CREBBP, CRPPA, CSDE1, CSMD1, CSMD3, CSNK1G1, CSNK2A1, CSNK2B, CSPP1, CSRNP3, CSTB, CSTPP1, CTBP1, CTCF, CTDP1, CTNNA2, CTNNA3, CTNNB1, CTNND1, CTNND2, CTSA, CTSD, CTSF, CTTNBP2, CTU2, CUL3, CUL4B, CUL7, CUX1, CUX2, CWC27, CWF19L1, CXXC4, CYB5R3, CYC1, CYFIP1, CYFIP2, CYP2U1, CYRIA, D2HGDH, DAB1, DACH2, DAG1, DAPP1, DARS1, DARS2, DBT, DCAF17, DCC, DCDC2, DCHS1, DCLK2, DCPS, DCX, DDB1, DDC, DDHD2, DDX11, DDX23, DDX3X, DDX59, DDX6, DEAF1, DEGS1, DENND1A, DENND5A, DENR, DEPDC5, DGKB, DGKG, DHCR24, DHCR7, DHDDS, DHFR, DHODH, DHPS, DHTKD1, DHX30, DHX37, DIAPH1, DIP2A, DIP2C, DIS3L2, DISC1, DISP3, DKC1, DLD, DLG2, DLG3, DLG4, DLGAP1, DLL1, DLL4, DLX2, DLX3, DMD, DMPK, DMXL2, DNAJC12, DNAJC19, DNAJC5, DNER, DNM1, DNM1L, DNM3, DNMT3A, DNMT3B, DOCK3, DOCK4, DOCK6, DOCK7, DOCK8, DOK5, DOLK, DPAGT1, DPF2, DPH1, DPM1, DPM2, DPP10, DPP6, DPYD, DPYS, DPYSL2, DPYSL5, DSCAM, DSCAML1, DTNBP1, DUSP26, DUSP6, DUX4, DVL1, DVL3, DYM, DYNC1H1, DYNC1I1, DYNC1I2, DYNC2H1, DYNC2LI1, DYRK1A, EARS2, EBF3, EBP, ECHS1, EDEM3, EDIL3, EDNRA, EED, EEF1A2, EEF2, EFNB1, EFR3A, EFR3B, EFTUD2, EHMT1, EIF2AK2, EIF2AK3, EIF2B1, EIF2B2, EIF2B3, EIF2B4, EIF2B5, EIF2S3, EIF3F, EIF3G, EIF4A3, EIF4E, EIF5A, EIPR1, ELAC2, ELAVL2, ELAVL3, ELMO1, ELOVL4, ELP2, ELP4, EMC1, EMC10, EML1, EMSY, ENOX1, EOGT, EP300, EP400, EPG5, EPHA4, EPHA5, EPM2A, ERBB4, ERBIN, ERC1, ERC2, ERCC1, ERCC2, ERCC3, ERCC5, ERCC6, ERCC6L2, ERCC8, ERF, ERI3, ERICH3, ERLIN2, ESCO2, ETFA, ETFB, ETFDH, ETHE1, ETV1, ETV5, EXOC7, EXOSC3, EXOSC8, EXT2, EXTL3, EYA1, EZH2, FAM110B, FAM111A, FAM135B, FAM149B1, FAM20C, FAM50A, FAR1, FARS2, FARSA, FARSB, FAT1, FAT3, FAT4, FAXC, FBN1, FBRSL1, FBXL17, FBXL3, FBXL4, FBXO11, FBXO28, FBXO31, FBXW11, FBXW7, FDFT1, FERRY3, FGD1, FGF12, FGF13, FGF14, FGF20, FGFR1, FGFR2, FGFR3, FH, FIG4, FITM2, FJX1, FKRP, FKTN, FLNA, FLNB, FLNC, FLVCR2, FMN2, FMR1, FOLH1, FOLR1, FOXC2, FOXE1, FOXG1, FOXP1, FOXP2, FOXRED1, FRAS1, FRG1, FRG2, FRMPD4, FRRS1L, FSTL4, FSTL5, FTCD, FTSJ1, FUCA1, FUT8, GABBR2, GABRA1, GABRA2, GABRA5, GABRB1, GABRB2, GABRB3, GABRD, GABRG2, GABRG3, GAD1, GALC, GALE, GALNT10, GALNT13, GALNT2, GALNT8, GALNTL6, GALT, GAMT, GATA6, GATAD2B, GATB, GATM, GBA1, GBX2, GCDH, GCH1, GDF11, GDI1, GEMIN5, GFAP, GFER, GFM1, GGNBP2, GIGYF1, GIGYF2, GJA1, GJC2, GK, GLB1, GLDC, GLI2, GLI3, GLIS3, GLS, GLUD1, GLUD2, GLUL, GLYCTK, GM2A, GMPPA, GMPPB, GNAI1, GNAO1, GNAQ, GNAS, GNB1, GNB2, GNB5, GNE, GNPAT, GNPTAB, GNPTG, GNS, GOLGA2, GOSR2, GOT2, GPAA1, GPC3, GPC4, GPC5, GPD2, GPHN, GPR101, GPR139, GPR26, GPR45, GPT2, GREM1, GRHL3, GRIA1, GRIA2, GRIA3, GRIA4, GRID1, GRID2, GRIK1, GRIK2, GRIK3, GRIK4, GRIK5, GRIN1, GRIN2A, GRIN2B, GRIN2D, GRIN3A, GRIP1, GRM1, GRM7, GRM8, GRN, GSS, GTF2H5, GTF3C3, GTPBP2, GTPBP3, GUSB, H1-4, H2AC25, H3-3A, H3-3B, H4C3, HACE1, HADHA, HADHB, HAX1, HCCS, HCFC1, HCN1, HCN2, HDAC4, HDAC8, HDLBP, HECTD4, HECW2, HELZ, HEPACAM, HERC1, HERC2, HESX1, HEXA, HEXB, HGSNAT, HHIP, HIBCH, HID1, HIRA, HIVEP2, HIVEP3, HK1, HLCS, HMGB1, HMGCL, HMGCLL1, HMGN1, HNMT, HNRNPD, HNRNPH1, HNRNPH2, HNRNPK, HNRNPR, HNRNPU, HOXA1, HPD, HPDL, HPRT1, HRAS, HS2ST1, HS3ST4, HS3ST5, HS6ST1, HS6ST2, HS6ST3, HSD17B10, HSD17B4, HSPA13, HSPD1, HSPG2, HTR1E, HTR2A, HTRA2, HUWE1, HYCC1, HYLS1, IARS1, IBA57, ICA1, IDH2, IDS, IDUA, IER3IP1, IFIH1, IFT140, IFT172, IFT27, IFT74, IFT80, IGF1, IGF1R, IGF2, IGSF11, IKBKG, IL1RAPL1, ILF2, IMMP2L, IMPDH2, IMPG1, INPP5E, INPP5K, INTS1, INTS6, IQCJ-SCHIP1, IQSEC1, IQSEC2, IREB2, IRF2BPL, IRF6, ISCA1, ISCA2, ITGB2, ITGB3, ITPA, ITPR1, IVD, JAM3, JARID2, JMJD1C, KANSL1, KARS1, KAT2B, KAT5, KAT6A, KAT6B, KAT8, KATNAL2, KATNB1, KATNIP, KCNA1, KCNA2, KCNA4, KCNB1, KCNB2, KCNC1, KCNC3, KCND2, KCNH1, KCNH8, KCNIP1, KCNJ10, KCNJ11, KCNJ2, KCNJ3, KCNJ6, KCNK4, KCNK9, KCNMA1, KCNMB2, KCNN2, KCNN3, KCNQ2, KCNQ3, KCNQ5, KCNS3, KCNT1, KCNT2, KCTD16, KCTD3, KCTD7, KCTD8, KDM1A, KDM3B, KDM4B, KDM4C, KDM5A, KDM5B, KDM5C, KDM6A, KDM6B, KHDRBS2, KIAA0232, KIAA0319, KIAA0586, KIAA1586, KIDINS220, KIF11, KIF14, KIF1A, KIF21B, KIF26B, KIF2A, KIF4A, KIF5A, KIF5C, KIF7, KIFBP, KIRREL3, KLF7, KLHL1, KLHL7, KMT2A, KMT2B, KMT2C, KMT2D, KMT2E, KMT5B, KNL1, KPTN, KRAS, L1CAM, L2HGDH, LAMA1, LAMA2, LAMB1, LAMB2, LAMC3, LAMP2, LARGE1, LARP7, LARS1, LARS2, LDB1, LEO1, LGI1, LHFPL1, LHFPL3, LHX2, LHX5, LIAS, LIFR, LIG3, LIG4, LINGO4, LINS1, LIPT1, LIPT2, LMBRD1, LMBRD2, LMNB1, LMNB2, LMO3, LMX1B, LONP1, LRFN5, LRP1, LRP1B, LRP2, LRP4, LRPPRC, LRRC3B, LRRC4C, LRRC7, LRRN1, LRRN2, LRRN3, LRRTM4, LSAMP, LSS, LTBP1, LYRM7, LZTFL1, LZTR1, MAB21L1, MAB21L2, MACF1, MACIR, MACROD2, MADD, MAF, MAGED4B, MAGEL2, MAN1B1, MAN2B1, MANBA, MAOA, MAP1A, MAP1B, MAP2K1, MAP2K2, MAP3K7, MAPK1, MAPK8IP3, MAPKAPK5, MAPRE2, MASP1, MAST1, MAST3, MAT1A, MBD5, MBNL2, MBOAT7, MBTPS2, MC4R, MCCC1, MCCC2, MCM3AP, MCMBP, MCOLN1, MCPH1, MCTP1, MDGA1, MDGA2, MDH2, MECP2, MED12, MED12L, MED13, MED13L, MED17, MED23, MED25, MED27, MEF2C, MEGF10, MEGF11, MEGF8, MEGF9, MEIS2, MET, METTL23, METTL5, MFF, MFRP, MFSD2A, MFSD8, MGAT2, MGAT4C, MGAT5B, MICU1, MID1, MID1IP1, MINPP1, MKKS, MKS1, MKX, MLC1, MLYCD, MMAA, MMAB, MMACHC, MMADHC, MMP16, MMUT, MN1, MOCS1, MOCS2, MOGS, MORC2, MPDU1, MPDZ, MPLKIP, MPV17, MRPS22, MRPS34, MSI2, MSL3, MSMO1, MSX1, MTFMT, MTHFR, MTHFS, MTO1, MTOR, MTR, MTRFR, MTRR, MUC6, MVB12B, MVK, MYCN, MYH10, MYH9, MYMK, MYO5A, MYO9B, MYT1L, MZT1, NAA10, NAA15, NACC1, NAGA, NAGLU, NAGPA, NALCN, NANS, NARS1, NARS2, NAV2, NBEA, NCAM1, NCAM2, NCAPD2, NCAPG2, NCDN, NCKAP1, NCOA1, NCOR1, NDE1, NDP, NDST1, NDST3, NDST4, NDUFA1, NDUFA10, NDUFA2, NDUFAF1, NDUFAF2, NDUFAF5, NDUFB4, NDUFS1, NDUFS4, NDUFS7, NDUFS8, NDUFV1, NECTIN1, NEDD4L, NEGR1, NEK1, NELL2, NEMF, NEU1, NEUROD1, NEUROD2, NEXMIF, NF1, NFASC, NFE2L3, NFIA, NFIB, NFIX, NFU1, NFXL1, NGLY1, NHLH2, NHLRC1, NHS, NINL, NIPBL, NKAIN2, NKAIN3, NKAP, NKX2-1, NLGN1, NLGN2, NLGN3, NLGN4X, NONO, NOP9, NOTCH1, NOVA1, NOVA2, NOX3, NPAS3, NPC1, NPC2, NPHP1, NPHP3, NPRL2, NPRL3, NPSR1, NPY, NR2F1, NR3C2, NR4A2, NRAS, NRG3, NRN1, NRROS, NRXN1, NRXN2, NRXN3, NSD1, NSD2, NSDHL, NSRP1, NSUN2, NT5C2, NTM, NTNG2, NTRK1, NTRK2, NUAK1, NUBPL, NUDCD2, NUDT2, NUP155, NUP188, NUP214, NUS1, NXPH1, NYAP2, OCLN, OCRL, ODC1, OFD1, OGFRL1, OGT, OLA1, OLFM3, ONECUT2, OPA3, OPCML, OPHN1, OR2H2, OR52M1, ORMDL1, OSGEP, OTC, OTUD5, OTUD6B, OTUD7A, OTX2, OXR1, OXTR, P2RX5, P4HA2, P4HTM, PACS1, PACS2, PAFAH1B1, PAH, PAK1, PAK2, PAK3, PALB2, PALS1, PAM16, PAPSS1, PARD3B, PARK7, PARN, PARP6, PARS2, PAX3, PAX5, PAX6, PAX8, PBX1, PC, PCCA, PCCB, PCDH10, PCDH12, PCDH17, PCDH19, PCDH20, PCDH8, PCDH9, PCDHGC4, PCGF2, PCNT, PCYT2, PDE10A, PDE4D, PDE6D, PDGFRB, PDHA1, PDHB, PDHX, PDP1, PDSS1, PDSS2, PEPD, PER2, PET100, PEX1, PEX10, PEX11B, PEX12, PEX13, PEX14, PEX16, PEX19, PEX2, PEX26, PEX3, PEX5, PEX6, PEX7, PGAP1, PGAP2, PGAP3, PGK1, PGM1, PGM2L1, PGM3, PHACTR1, PHAX, PHB1, PHF12, PHF2, PHF21A, PHF3, PHF6, PHF7, PHF8, PHGDH, PHIP, PHKA1, PHRF1, PI4KA, PIBF1, PIDD1, PIEZO2, PIGA, PIGB, PIGC, PIGG, PIGH, PIGK, PIGL, PIGN, PIGO, PIGP, PIGQ, PIGS, PIGT, PIGU, PIGV, PIGW, PIK3C2A, PIK3CA, PIK3R2, PIRT, PISD, PITPNC1, PITRM1, PKIA, PKNOX2, PLA2G6, PLAA, PLCB1, PLCB4, PLCL1, PLD5, PLEKHA6, PLK4, PLP1, PLPBP, PLPP4, PLXNA1, PLXNA4, PLXNB1, PMM2, PMPCA, PMPCB, PNKP, PNPLA6, PNPO, PNPT1, POGZ, POLA1, POLG, POLR1C, POLR1D, POLR2A, POLR3A, POLR3B, POLRMT, POMGNT1, POMGNT2, POMK, POMT1, POMT2, PON1, PORCN, POU2F2, POU3F2, POU3F3, POU3F4, POU6F2, PPIL1, PPM1B, PPM1D, PPP1CB, PPP1R12A, PPP1R13L, PPP1R14A, PPP1R15B, PPP1R21, PPP1R9B, PPP2CA, PPP2CB, PPP2R1A, PPP2R2B, PPP2R5D, PPP3CA, PPP3CB, PPP5C, PPT1, PQBP1, PREX1, PRICKLE1, PRICKLE2, PRKAR1A, PRKAR1B, PRKCA, PRKCB, PRKD2, PRKN, PRMT7, PRMT8, PRNP, PRODH, PRPS1, PRR12, PRRT2, PRSS12, PRTFDC1, PRUNE1, PRX, PSAP, PSAT1, PSD3, PSMD12, PSPH, PTBP2, PTCH1, PTCHD1, PTDSS1, PTEN, PTER, PTF1A, PTK7, PTPN11, PTPN23, PTPN4, PTPRD, PTPRT, PTRHD1, PTS, PUF60, PUM1, PURA, PUS1, PUS3, PUS7, PYCR1, PYCR2, PYHIN1, QDPR, QKI, QRICH1, QTMAN, RAB11B, RAB11FIP2, RAB18, RAB23, RAB2A, RAB39B, RAB3GAP1, RAB3GAP2, RAB43, RABEP1, RAC1, RAC3, RAD21, RAF1, RAI1, RALA, RALGAPA1, RALGAPB, RALYL, RANBP17, RAP1B, RAPGEF5, RARB, RARS1, RARS2, RBBP8, RBFOX1, RBFOX2, RBFOX3, RBM10, RBM27, RBSN, RELN, RERE, RFT1, RFX3, RFX4, RFX7, RGS9, RHEB, RHOBTB2, RIMS1, RIMS2, RIMS4, RIPK4, RIT1, RLIM, RMND1, RNASEH2A, RNASEH2B, RNASEH2C, RNASET2, RNF113A, RNF125, RNF13, RNF144A, RNF145, RNF220, ROBO1, ROBO2, ROCK2, ROGDI, ROR2, RORA, RORB, RPGRIP1L, RPIA, RPL10, RPL10A, RPL5, RPS19, RPS26, RPS6KA3, RRM2B, RSPO2, RSPO4, RSRC1, RTEL1, RTN2, RTN4IP1, RTTN, RXYLT1, SAE1, SALL3, SALL4, SAMD9, SAMHD1, SARS2, SATB1, SATB2, SBF1, SC5D, SCAF4, SCAI, SCAMP5, SCAPER, SCARB2, SCARF2, SCN11A, SCN1A, SCN1B, SCN2A, SCN3A, SCN8A, SCN9A, SCO2, SCRG1, SCRT2, SDCCAG8, SDHA, SDHAF1, SEMA5A, SEMA6B, SEMA6D, SEPSECS, SERAC1, SERPINI1, SESN3, SET, SETBP1, SETD1A, SETD1B, SETD2, SETD5, SETX, SF3B2, SF3B4, SFXN4, SGCZ, SGPL1, SGSH, SH3GL2, SHANK1, SHANK2, SHANK3, SHH, SHMT2, SHOC2, SHOX, SIAH1, SIK1, SIL1, SIN3A, SIN3B, SIPA1L3, SIX1, SIX3, SIX5, SKI, SKIC3, SLC12A2, SLC12A5, SLC12A6, SLC13A5, SLC16A2, SLC17A5, SLC17A6, SLC18A2, SLC19A3, SLC1A1, SLC1A2, SLC1A3, SLC1A4, SLC24A2, SLC24A4, SLC25A1, SLC25A12, SLC25A15, SLC25A22, SLC26A2, SLC2A1, SLC32A1, SLC33A1, SLC35A1, SLC35A2, SLC35B1, SLC35C1, SLC35F3, SLC35G2, SLC38A10, SLC39A10, SLC39A14, SLC39A8, SLC45A1, SLC46A1, SLC4A4, SLC5A6, SLC6A1, SLC6A15, SLC6A17, SLC6A19, SLC6A3, SLC6A8, SLC6A9, SLC7A3, SLC7A5, SLC9A6, SLC9A9, SLF1, SLITRK1, SLITRK2, SLITRK5, SLX4, SMAD3, SMAD4, SMARCA2, SMARCA4, SMARCA5, SMARCB1, SMARCC2, SMARCD1, SMARCE1, SMC1A, SMC3, SMG8, SMG9, SMOC1, SMPD1, SMPD4, SMS, SNAP25, SNAP29, SNRPB, SNTG1, SNX14, SNX27, SNX5, SOBP, SON, SORCS3, SOS1, SOS2, SOX1, SOX10, SOX11, SOX2, SOX4, SOX5, SOX6, SOX9, SPARCL1, SPART, SPAST, SPECC1L, SPEN, SPG11, SPINT2, SPOCK3, SPOP, SPR, SPRED1, SPRY3, SPTAN1, SPTBN1, SPTBN2, SPTBN4, SRCAP, SRD5A3, SRPRA, SRPX2, SRRM4, SRSF11, SSR4, SST, SSTR1, SSTR2, ST3GAL3, ST3GAL5, ST8SIA2, ST8SIA3, ST8SIA6, STAG1, STAG2, STAMBP, STEEP1, STIL, STMN4, STRA6, STRADA, STT3A, STX1B, STXBP1, STXBP5, STXBP6, SUCLA2, SUCLG1, SUCLG2, SUFU, SUMF1, SUOX, SUPT16H, SURF1, SUZ12, SV2B, SVBP, SYN1, SYNCRIP, SYNGAP1, SYNJ1, SYP, SYT1, SYT2, SYT4, SYT9, SZT2, TAF1, TAF2, TAF6, TAFA1, TAFA2, TAFA4, TANC2, TANGO2, TAOK1, TAOK2, TARS2, TASP1, TAT, TAX1BP1, TBC1D20, TBC1D23, TBC1D24, TBC1D2B, TBC1D31, TBCD, TBCE, TBCK, TBKBP1, TBL1XR1, TBR1, TBX1, TBX19, TBX22, TCF20, TCF4, TCF7L2, TCN2, TCOF1, TCTN2, TCTN3, TDP2, TECPR2, TEK, TELO2, TENM3, TENM4, TERF2, TERT, TET2, TET3, TFAP2A, TFE3, TGDS, TGFB3, TGFBR1, TGFBR2, TGIF1, TH, THOC2, THOC6, THRA, TIAM1, TIMM50, TINF2, TLK2, TLL2, TM4SF20, TM9SF4, TMCO1, TMEFF2, TMEM106B, TMEM132D, TMEM132E, TMEM165, TMEM178A, TMEM216, TMEM222, TMEM237, TMEM240, TMEM67, TMEM70, TMEM94, TMLHE, TMTC3, TMX2, TNIK, TNPO2, TNR, TNRC6B, TOE1, TOGARAM1, TP63, TP73, TPP1, TPP2, TRAF7, TRAIP, TRAK1, TRAPPC11, TRAPPC12, TRAPPC4, TRAPPC6B, TRAPPC9, TREX1, TRIM23, TRIM37, TRIM8, TRIML1, TRIML2, TRIO, TRIP12, TRIT1, TRMT1, TRMT10A, TRNT1, TRPC6, TRPM1, TRPM3, TRPM6, TRRAP, TSC1, TSC2, TSEN15, TSEN2, TSEN54, TSFM, TSHB, TSHZ3, TSPAN5, TSPAN7, TSPOAP1, TSPYL1, TTC19, TTC5, TTC8, TTI2, TUBA1A, TUBB, TUBB2A, TUBB2B, TUBB3, TUBB4A, TUBG1, TUBGCP2, TUBGCP6, TUSC3, TWIST1, TXNL4A, UBA5, UBA6, UBE2A, UBE3A, UBE3B, UBE3C, UBE4A, UBN2, UBR1, UBR5, UBR7, UBTF, UFC1, UFM1, UFSP2, UGDH, UGP2, UGT8, UMPS, UNC5D, UNC79, UNC80, UNCX, UPB1, UPF2, UPF3B, USP15, USP18, USP45, USP46, USP7, USP9X, VAMP2, VARS1, VARS2, VAT1L, VEZF1, VIL1, VIPAS39, VLDLR, VPS11, VPS13A, VPS13B, VPS13D, VPS33B, VPS41, VPS4A, VPS53, VRK1, VWC2, VWC2L, WAC, WARS2, WASF1, WASHC4, WDFY3, WDFY4, WDPCP, WDR11, WDR26, WDR37, WDR4, WDR45, WDR45B, WDR5, WDR62, WDR7, WDR73, WDR81, WIPI2, WNK1, WNT1, WNT5A, WSCD1, WSCD2, WWOX, XKR4, XPA, XRCC4, XYLT1, YARS1, YIF1B, YIPF5, YWHAB, YWHAG, YY1, ZBTB16, ZBTB18, ZBTB20, ZBTB24, ZC3H4, ZC4H2, ZDHHC9, ZEB2, ZFHX4, ZFP30, ZFP42, ZFP90, ZFYVE26, ZIC1, ZIC2, ZIC3, ZIC4, ZIC5, ZKSCAN1, ZMAT4, ZMIZ1, ZMYM2, ZMYND11, ZMYND8, ZNF142, ZNF148, ZNF277, ZNF292, ZNF335, ZNF365, ZNF385D, ZNF462, ZNF526, ZNF536, ZNF699, ZNF711, ZNF793, ZNF804A, ZNHIT3, ZSWIM6
